Paper: PMC6831199
Source: Rummagene, which extracts columns of genes from supplementary tables. Genes are given as human symbols even where the study used another organism, and not in the table's order.

Column: ijo-55-06-1223.nxml--Primer
Caption: >1.5-fold in MDA-MB-231 cells overexpressing GHSROS (36 upregulated and 40 downregulated) (Fig. 3A and **Table III**)  Differentially expressed genes in MDA-MB-231-GHSROS cells compared with in empty vector control cellsHTR1FEPHA3FKBP10SHISA3MYO1DSTK26BICC1PTGS2EPCAMSH3BGRL2FZD3PRKAA2SLC16A6SLC4A4GPR63MIPOL1LGR5PLCB1ADAM23SLITRK4GNALAMOTMGAT4AULK2OR2A9P///OR2A20PZNF704TBX3SUPT20HL1///SUPT20HL2TENM2PDK3TPD52L1TMEM56-RWDD3///TMEM56CLEC2BCSF3PICK1MAOACRISPLD1MSLNZNF558PTPN22NDPIFI27ZNF814PARP15CPT1CRNU5D-1ARHGAP6MESTSTOMNLRP2MUSKCSF2RALYPD6BTENM1TGIF2LY///TGIF2LXHLA-DPB1ADGRF1SLC38A4SPANXC///SPANXDHLA-DPA1ZNF585BHLA-DRA///HLA-DQA1LOC645188LOC105369230///HLA-DRB6///HLA-DRB5///HLA-DRB4///HLA-DRB3///HLA-DRB1///HLA-DQB1HLA-DRB1///HLA-DQB1
Genes (8): HLA-DPB1, HLA-DRA, TBX3, HLA-DRB3, HLA-DPA1, TENM1, HTR1F, ACTB

Column: ijo-55-06-1223.nxml--Gene_symbol
Genes (60): NLRP2, STOM, HLA-DQA1, SLITRK4, HLA-DQB1, EPCAM, TLCD4, BICC1, CSF3, FKBP10, MSLN, CLEC2B, NDP, AMOT, LYPD6B, PDK3, SLC4A4, MIPOL1, STK26, EPHA3, SLC16A6, MGAT4A, ADGRF1, PLCB1, IFI27, PTGS2, ARHGAP6, TPD52L1, TENM2, CRISPLD1, PTPN22, HLA-DPB1, LGR5, PICK1, ZNF585B, ZNF704, SHISA3, SLC38A4, GNAL, MAOA, MYO1D, TGIF2LX, TENM1, TBX3, SH3BGRL2, PRKAA2, FZD3, HLA-DPA1, ADAM23, SUPT20HL2, MEST, HTR1F, CPT1C, ZNF814, ULK2, MUSK, GPR63, PARP15, ZNF558, CSF2RA
